Paper: PMC12835584
Source: Rummagene, which extracts columns of genes from supplementary tables. Genes are given as human symbols even where the study used another organism, and not in the table's order.

Column: crc-25-0563_supplementary_data_s1_suppsd1.xlsx-Supplementary_Data_S1-Unnamed_2
Genes (123): SOX4, ARHGAP22, GBP2, KCNIP1, ID2, HLF, ASPN, FOSL1, SLC7A8, ADGRG6, TP63, STYK1, SYNPO2, IRAG1, ADH1B, PLCXD2, ALDH1B1, H2AC6, GABARAPL1, SELENOP, RSPO3, CCN4, PPARGC1A, STEAP4, MARCHF4, C11orf96, ZNF396, CRHBP, LYPD1, RHOU, SLC2A12, SAT1, RCAN2, SMOC1, DUSP4, ADTRP, GALNT15, PNRC1, ABCB5, MYOZ2, AKR1C1, GLDC, FAM13C, CD22, CHMP1B, PLAUR, FILIP1L, KIAA1549L, GEMIN4, PTX3, ECM2, ETV5, LMO3, SLC27A6, SLC1A2, ID4, GRB14, MMP1, GZMK, GPRC5A, CD180, ETV1, DNAI4, FIBIN, YPEL2, IL7R, IL27RA, HYDIN, FANCA, SLITRK6, CFAP70, IGFBP5, OMG, DEPP1, HMGA1, SERPINA9, CEBPD, RANBP3L, H2BC21, ZSCAN31, KBTBD3, ACTC1, LMOD1, GPR3, COL4A3, CREB5, WDR62, PDE7B, SLC40A1, TCP11L2, GAS1, FAXDC2, MAPK10, TNFAIP3, PDE4B, FMO3, JUND, PDK4, MEF2C, SPRY4, GCKR, S1PR1, ATF3, MAFF, MYEOV, LRRN4CL, ETV4, OMD, ESM1, SNTB1, F11R, DUSP6, PLAT, AKR1B10, KLHL24, PRSS35, ACKR3, PPP1R3C, BMPER, PLPP1, HTR2B, FBXO32, ADRB2

Column: crc-25-0563_supplementary_data_s1_suppsd1.xlsx-Supplementary_Data_S1-Unnamed_3
Genes (124): PPARGC1A, SOX4, GPR3, TCP11L2, CD180, SNX2, RHOU, MAPK10, STEAP4, PDK4, LRRN4CL, GBP2, MEF2C, HLF, GCKR, IGFBP5, CHMP1B, F11R, ETV1, PLAUR, SLC27A6, SERPINA9, SLC1A2, ADRB2, CREB5, SLITRK6, CCN4, DNAI4, H2BC21, PTX3, FIBIN, DUSP6, PLCXD2, FAXDC2, CD22, ESM1, MMP1, FAM13C, ADH1B, IRAG1, TNFAIP3, MYOZ2, CFAP70, SLC40A1, SLC2A12, ZSCAN31, HTR2B, PLAT, SYNPO2, SMOC1, FANCA, SLC7A8, MAFF, ID4, DEPP1, GAS1, WDR62, AKR1B10, TP63, ADGRG6, RCAN2, IL27RA, SPRY4, PNRC1, KCNIP1, C11orf96, ACTC1, FOSL1, ACKR3, PDE7B, SAT1, ZNF396, FMO3, KLHL24, DUSP4, RSPO3, H2AC6, ADTRP, PDE4B, GEMIN4, ETV4, GPRC5A, MYEOV, LMOD1, IL7R, FILIP1L, SELENOP, ARHGAP22, ATF3, PRSS35, CRHBP, ETV5, KIAA1549L, JUND, GLDC, ABCB5, RANBP3L, ALDH1B1, ECM2, ID2, PPP1R3C, S1PR1, KBTBD3, HYDIN, ASPN, GZMK, GALNT15, COL4A3, MARCHF4, YPEL2, BMPER, OMG, FBXO32, STYK1, HMGA1, LMO3, GRB14, GABARAPL1, LYPD1, CEBPD, OMD, PLPP1, AKR1C1, SNTB1

Column: crc-25-0563_supplementary_data_s1_suppsd1.xlsx-Supplementary_Data_S1-Unnamed_11
Genes (191): NIBAN1, CREBRF, CCT6B, FAM227B, ESYT3, PPL, PAQR8, YPEL4, ZMAT1, CCN5, REPS2, TRIM66, TCP11L2, ADH1B, CCR1, MXI1, KPNA2, TAP2, CDKN1C, SGO2, UNC13A, MBP, CHAC2, S1PR3, KIF20A, ORAI3, BMP6, CCNDBP1, RNF32, ADHFE1, IGFL4, PPARGC1B, ANKRD37, CIP2A, NDRG4, PLK1, CCNB1, FGF5, CYB5D2, IL7R, WNT9A, YPEL1, LRRC66, YPEL2, DLGAP5, SPATA9, ARSG, PNRC1, GALNT15, CHST4, BMF, HMBS, BIRC5, SLC16A6, ADAMTS3, AMER1, SLC9B1, KIF18A, NEUROG2, ARSJ, CCND2, SEMA4A, SLC26A4, DBF4, POLR3G, PSORS1C1, KRT34, LYRM9, SYNGR3, PSRC1, SACK1D, CFAP91, TSC22D3, SCG5, ABCG1, SPOCD1, SLC14A1, ZFP2, FAM43A, GPRC5A, KCTD19, HYLS1, N4BP2L1, PPP2R2B, AMY2B, ZNF540, EPHA7, ANGPTL5, IGFBP1, SPEF2, TOMM40, IQCN, AGBL2, DHRS12, KCNJ6, FAXDC2, PCDHGB7, RUMY2, CCNF, DNAI4, PSAT1, PEG10, NDRG1, PIWIL4, CDC20, CDCA8, KPRP, ABCC9, EPSTI1, ALDH1A2, RPS6KA5, CHRM5, LMO3, XDH, CFAP70, DEPDC1B, SMCO3, BBC3, WDR4, NTM, HASPIN, TMEM178A, COL4A3, IRAG2, MYO15B, PLA2G6, PLAT, FABP4, ATP6V1G2, RP1, FBN2, DRGX, CRY1, WDR62, ARHGDIB, DOK3, HESX1, PHGDH, CCDC191, CARD16, ZNF596, KNSTRN, C1QTNF6, ADAMTS10, AVIL, GIPC2, CDCA3, PCED1B, EFCAB13, PJVK, LRP2BP, ZNF471, GABARAPL1, PDE2A, FAM229A, XKR3, RRS1, KLHL24, BACH2, ST6GALNAC2, APLN, HYDIN, TMEM156, ACSM5, CCDC180, FHDC1, CXCL12, CYCS, COL4A4, CALCOCO1, IL33R, FBXO32, MARS2, NEK2, WDR77, FGB, PIF1, HOMER1, PIK3R3, AURKA, FBXO15, SLC39A3, FAM228B, TSPAN18, SCUBE2, MID1, NR4A2, GBP1, CENPA, ZNF396, LYAR

Column: crc-25-0563_supplementary_data_s1_suppsd1.xlsx-Supplementary_Data_S1-Unnamed_12
Genes (194): TSC22D3, SLC14A1, GPRC5A, EFCAB13, SLC9B1, PPARGC1B, AGBL2, CCND2, PCDHGB7, KIF20A, FAM43A, CARD16, IGFBP1, ADHFE1, CCN5, WDR77, GIPC2, KPRP, DHRS12, WDR4, KNSTRN, ADAMTS10, APLN, PIWIL4, KRT34, CREBRF, CCDC180, ACSM5, SGO2, PSAT1, CFAP70, MBP, KCTD19, RUMY2, CDCA3, PLAT, HESX1, PSORS1C1, AMER1, SYNGR3, ADAMTS3, TMEM156, YPEL1, CCDC191, UNC13A, HYLS1, PDE2A, NIBAN1, PLK1, TSPAN18, ABCC9, TOMM40, CHRM5, CHST4, KIF18A, KPNA2, BBC3, FAM229A, ANKRD37, TAP2, EPHA7, PCED1B, ST6GALNAC2, RRS1, NTM, FAM228B, SLC26A4, N4BP2L1, MMP28, MARS2, FGB, CIP2A, POLR3G, RPS6KA5, DEPDC1B, CDCA8, ZNF471, PAQR8, SCUBE2, TXNIP, SEMA4A, PPP2R2B, XKR5, NEK2, AVIL, BMF, IL33R, DOK3, ARSJ, ZFP2, COL4A4, ADH1B, CRY1, WDR62, KCNJ6, ESYT3, FHDC1, YPEL2, FBXO15, MID1, ARSG, ZMAT1, SLC39A3, PHGDH, HYDIN, PIK3R3, ATP6V1G2, PJVK, GABARAPL1, XKR3, FABP4, GBP1, TMEM178A, BACH2, SACK1D, TRIM66, SCG5, AMY2B, LRRC66, HASPIN, ABCG1, DBF4, CXCL12, RNF32, DLGAP5, CCNB1, XDH, DRGX, YPEL4, FAXDC2, RP1, SPEF2, ALDH1A2, HMBS, CCNF, IRAG2, SMCO3, NR4A2, SLC16A6, FBXO32, IQCN, LMO3, SPATA9, AURKA, LRP2BP, CALCOCO1, MXI1, CDKN1C, ZNF396, ZNF540, BIRC5, ANGPTL5, S1PR3, GALNT15, CYB5D2, CYCS, PIF1, CHAC2, CCT6B, SPOCD1, NEUROG2, ORAI3, CDC20, BMP6, WNT9A, EPSTI1, PSRC1, FAM227B, IL7R, PPL, FBN2, NDRG1, C1QTNF6, PEG10, ARHGDIB, KLHL24, FGF5, CCR1, PNRC1, CENPA, NDRG4, ZNF596, CCNDBP1, LYAR, REPS2, DNAI4, TCP11L2, HOMER1, PLA2G6, IGFL4, LYRM9, CFAP91, COL4A3, MYO15B
